Paper: PMC3489778
Source: Rummagene, which extracts columns of genes from supplementary tables. Genes are given as human symbols even where the study used another organism, and not in the table's order.

Column: 1477-7827-10-56-S1.xls-Hoja1-Unnamed_0
Caption: 84 genes analyzed, 83 were expressed during some phase of the menstrual cycle, See **additional file 1: Table S1**  Additional file 1 Table S1. Gene expression levels of 84 genes related with extracellular matrix and adhesion proteins. The expresión levels in the diferentes phases of the menstrual cycle were expressed using 2-ΔCT formula (Columns B to D). The fold of changes in each phase is indicated in the columns E, F, G and was calculated with the 2-ΔΔCT algorism  Click here for file
Genes (87): ADAMTS1 ADAMTS13 ADAMTS8 ANOS1 B2M CCN2 CD44 CDH1 CLEC3B CNTN1 COL11A1 COL12A1 COL14A1 COL15A1 COL16A1 COL1A1 COL4A2 COL5A1 COL6A1 COL6A2 COL7A1 COL8A1 CTNNA1 CTNNB1 CTNND1 CTNND2 ECM1 FN1 HAS1 HPRT1 ICAM1 ITGA1 ITGA2 ITGA3 ITGA4 ITGA5 ITGA6 ITGA7 ITGA8 ITGAL ITGAM ITGAV ITGB1 ITGB2 ITGB3 ITGB4 ITGB5 LAMA1 LAMA2 LAMA3 LAMB1 LAMB3 LAMC1 MMP1 MMP10 MMP11 MMP12 MMP13 MMP14 MMP15 MMP16 MMP2 MMP3 MMP7 MMP8 MMP9 NCAM1 PECAM1 RPL13A SELE SELL SELP SGCE SPARC SPG7 SPP1 TGFBI THBS1 THBS2 THBS3 TIMP1 TIMP2 TIMP3 TNC VCAM1 VCAN VTN

Column: 1477-7827-10-56.nxml--Symbol
Caption: The p value and the fold change of each gene are detailed in Table **2**  Genes with significant changes in expression between the periovulatory and luteal phasesCOL7A1ICAM1ITGA8MMP16MMP9CLEC3B
Genes (6): CLEC3B COL7A1 ICAM1 ITGA8 MMP16 MMP9
